Paper: PMC9325863
Source: Rummagene, which extracts columns of genes from supplementary tables. Genes are given as human symbols even where the study used another organism, and not in the table's order.

Column: 41598_2022_Article_16840.nxml--Unnamed_0
Genes (7): CD68 GFAP GPX4 HMOX1 OLIG2 PRDX5 SOD1
